Paper: PMC9472278
Gene lists read by software from the paper's tables and supplementary files (Rummagene). Names were converted to human gene symbols, whatever the organism studied; row order is not kept.

Column: ci2c00366.nxml--Unnamed_0
Caption: a benchmark. All of the experiments and their abbreviations are summarized in Tables 1, **2**  Summary of the Similarity ExperimentsaS1S2S3S4S5C1C2C3C4C5
Genes (6): C2, C3, C4A, C5, PSMD1, RPS5
